Source: Rummagene, which extracts columns of genes from supplementary tables. Genes are given as human symbols even where the study used another organism, and not in the table's order.

Genes (10): C12orf57, C2, C3, C4A, C5, C6, C7, C9, PLAC8, SUPT20H
Column: ANIE-65-e6282262-s001.pdf-2-Unnamed_0; ANIE-65-e6282262-s001.pdf-7-Unnamed_0; ANIE-65-e6282262-s001.pdf-12-Unnamed_0; ANIE-65-e6282262-s001.pdf-18-Unnamed_0

Paper: PMC13795091
